Paper: PMC4162619
Source: Rummagene, which extracts columns of genes from supplementary tables. Genes are given as human symbols even where the study used another organism, and not in the table's order.

Column: pone.0107531.s007.docx-0-Name
Caption: Primers were designed using Beacon Designer 7.91 software, or primers were used from literature (**Table S1**)  Porcine primers used for qPCR analysis. (DOCX)  Click here for additional data file
Genes (8): CCK GCG GLP1R LPAR5 PYY RPLP0 SLC15A1 SLC5A1

Column: pone.0107531.s008.docx-0-Name
Caption: using Beacon Designer 7.91 software, or primers were used from literature (Table S1 and **S2**)  Human primers used for qPCR analysis. (DOCX)  Click here for additional data file
Genes (10): CCK FFAR4 GCG GLP1R GPR119 LPAR5 PYY RPLP0 SLC15A1 SLC5A1
